Paper: PMC5707035
Gene lists read by software from the paper's tables and supplementary files (Rummagene). Names were converted to human gene symbols, whatever the organism studied; row order is not kept.

Column: oncotarget-08-95466.nxml--Gene
Caption: Within our dataset, **3**  Proteins of translational interest enriched in lung adenocarcinoma EVsSRGNTPM3THBS1HUWE1CCDC18ALDH1L1HIST1H4ANCCRP1MED14BHMTGLUD1PPIAEXOC8
Genes (13): ALDH1L1, BHMT, CCDC18, EXOC8, GLUD1, H4C1, HUWE1, MED14, NCCRP1, PPIA, SRGN, THBS1, TPM3

Column: oncotarget-08-95466-s002.docx-0-Unnamed_0
Genes (74): ACAA2, ACTA1, AHCY, AKT2, ALDH1A1, ALDH1L1, ALDH2, APEH, ASL, ATP5F1A, ATP5F1B, BHMT, C1R, CCDC18, CNOT3, CPS1, CYBRD1, EEF1A1, ENO1, EPB41, ETFA, EXOC8, FBLN1, FH, GFPT1, GLUD1, H4C1, HBD, HLA-B, HNRNPK, HSP90AB1, HSPA5, HSPA8, HSPB8, HSPD1, HUWE1, IDH1, KIF27, KRT16, KRT27, LACTB2, LDHA, MAD1L1, MADD, MAT1A, MDH2, MED14, MYH9, NCCRP1, NCOR2, NKX2-1, P4HB, PDLIM1, PIGR, PLG, PPIA, PRDX1, PRDX6, PSMA6, QDPR, RANBP10, RAP1B, SLC16A1, SRGN, THBS1, TPM3, TUBA1A, TUBB3, TUBB6, UBB, ULK1, XPO4, XPO6, YWHAE
